Paper: PMC6410818 (part 2 of 2)
Source: Rummagene, which extracts columns of genes from supplementary tables. Genes are given as human symbols even where the study used another organism, and not in the table's order.

Column: pnas.1816150116.sd01.xlsx-CTL-WGCNA-CTL5
Genes (459): ABCA2 ABCA4 ABCB7 ACAP1 ACSM3 ACVR2B ADAM18 ADGRB2 AGO4 AIM2 AKAP14 AKT3 ALDH8A1 ALDOC AMY2B ANKRD34B ANKRD36 ANKRD6 ANKS1A APAF1 APOBEC3C APOBEC3F APOBEC3G AQP1 ARHGAP29 ARHGAP31 ARHGEF9 ARRDC3 ARRDC4 ARSG ATXN1 B4GALNT4 BAMBI BCL6 BCL9 BDH2 BEND5 BEND7 BMPR1B BRSK1 C17orf100 C5orf46 C8orf58 CA3 CACNB3 CAMK1G CCBE1 CCDC146 CCDC183 CCDC191 CCNB1IP1 CCNG2 CCT6B CD24 CD300A CD72 CD74 CD82 CDH10 CELSR1 CEP250 CEP290 CEP44 CFAP300 CHN2 CIMAP1B CLEC2D CLMN CLSTN3 CLYBL CNDP2 CNTN5 CNTROB COL16A1 COL6A3 COX4I2 CP CREB3L4 CRELD1 CST3 CTDSP2 CTHRC1 CTPS2 CTSK CUL7 CUX2 CXCL12 CYP26A1 CYP2R1 DBP DDB2 DDHD1 DENND2A DENND4A DGCR6 DIRAS2 DLG4 DLK2 DNMBP DOCK3 DRC11 DSP ECE1 ECI2 EDNRA EFNA1 EFNB1 ELMOD1 ENPEP EPHB2 ETAA1 F2RL1 FAM110B FAM114A1 FARP1 FAXDC2 FBLN7 FBN3 FGD4 FGD5 FGF11 FHOD3 FKBP1B FLT1 FOXN3 FRAS1 FREM1 FUT8 FXR1 FZD3 GAD1 GANC GAPDH GARNL3 GNAO1 GOLGA8A GPR143 GPR173 GPRIN2 GSDMB GSN GUCA1A H1-0 HAS2 HAUS4 HDAC6 HEBP1 HMGA2 HTR1E HTRA1 IGFBP2 IGFBP4 IGFBP5 IGFBP7 IGIP IKZF2 IL23A INHBA INTU ITGB6 ITPKB KAZALD1 KCNH8 KCNMA1 KCTD11 KIF26B KIZ KLF11 KLHL31 KLK10 KLK6 KLK7 KLK8 KRABD2 KRT19 LAMA3 LDAF1 LDHA LECT2 LETMD1 LHFPL6 LIMCH1 LMBR1L LMNTD2 LPAR5 LRFN5 LRRC23 LRRC3 LTA4H LTBP4 LY6K MACROD1 MAGI3 MAPK13 MARK1 MBOAT2 MCHR1 MED13L MET MEX3A MFAP3L MICAL3 MINAR1 MLF1 MMP28 MSS51 MTMR11 MTR MTURN MTUS2 MUC4 MXI1 MXRA5 MYCT1 MYO15B N4BP2L1 NCALD NDRG1 NEK6 NFATC4 NIPA1 NIPSNAP1 NIPSNAP3B NKAP NLGN2 NOCT NOXA1 NSUN7 NUDT12 NYNRIN OCRL OPRK1 ORAI3 OVOL2 P2RY2 P4HA1 PALM PAQR8 PARP8 PDE3B PDE7A PDE9A PDGFRL PDLIM4 PGLYRP4 PHACTR1 PHF21A PIEZO2 PIM2 PIP4K2B PIWIL4 PJA1 PJVK PKNOX1 PLA2R1 PLAG1 PLCD1 PLD1 PLEKHA5 PLXDC1 PNCK POMC PRKAB2 PRKX PROCA1 PRR15 PRRG4 PRX PTAR1 PTGIS PTGR3 PTN PTPDC1 RAB37 RAB6B RAB6C RALGPS2 RALYL RARG RASGRF2 RASL12 RBFOX2 RBM43 RBM44 RBMX RBP5 RCN3 RESF1 RGL4 RGS16 RNASE4 RNF122 RNF152 RNF223 ROR2 RRAS RSBN1 RSF1 RYR2 S100A16 SACK1D SAMD14 SAYSD1 SCAI SCGB3A2 SCRG1 SCRN1 SCUBE3 SEMA4B SEMA5B SEMA6C SENP7 SERINC4 SESN3 SETDB2 SFXN3 SLA SLC16A2 SLC1A6 SLC25A37 SLC2A14 SLC2A3 SLC30A10 SLC35F2 SLC36A1 SLC36A4 SLC6A20 SLC6A4 SLN SMAD5 SMARCA1 SMPX SNAPC1 SORL1 SOWAHA SOWAHC SOX4 SOX5 SOX7 SPAG4 SPATA7 SPINK1 SPNS2 SRI SSBP2 SSC4D ST8SIA6 STAG3 STAP2 STC2 STOM STXBP6 SUPT3H SYNE3 TANC2 TAS2R10 TBC1D32 TCEAL3 TCF7L1 TCN2 TCP11L1 TEF TESMIN TFAP2B TGFBI THAP2 TLCD2 TMCC3 TMEM125 TMEM132B TMEM141 TMEM178B TMEM254 TMEM31 TMEM51 TMEM8B TMEM9 TMLHE TNFRSF19 TNFSF10 TNNT1 TRIL TRIQK TRO TRPM4 TSHZ1 TTC33 TTLL7 TUT4 TXNIP TYMP UBASH3B VAMP4 VIPR2 VIT VTCN1 VWA2 WDR54 WHRN WIPF3 YAP1 YEATS2 YPEL1 YPEL3 ZBED8 ZBTB8A ZBTB8B ZC3H6 ZFP14 ZFP37 ZFP90 ZHX2 ZIK1 ZKSCAN8 ZMYM3 ZNF12 ZNF138 ZNF182 ZNF25 ZNF250 ZNF251 ZNF253 ZNF273 ZNF280D ZNF285 ZNF318 ZNF354C ZNF358 ZNF391 ZNF395 ZNF404 ZNF429 ZNF43 ZNF449 ZNF467 ZNF496 ZNF501 ZNF502 ZNF550 ZNF555 ZNF559 ZNF568 ZNF577 ZNF606 ZNF607 ZNF608 ZNF621 ZNF680 ZNF699 ZNF730 ZNF737 ZNF775 ZNF821 ZNF83 ZNF846 ZNF862 ZNRF2 ZSCAN30 ZXDA

Column: pnas.1816150116.sd01.xlsx-CTL-WGCNA-CTL6
Genes (54): A4GALT ACP5 ADAP2 ADGRG2 AFAP1L1 ANPEP APBB1IP APELA ASIC5 ATP6V1B1 BCAM CBLC CCR1 CLDN3 CMTM8 CYSLTR2 DLX6 DPPA3 EFHD2 ELF5 EPB41L4B FABP7 FAM78A FFAR4 FOLR1 FRRS1 FSD1 GBP2 GPD1L GRAMD1C GRAMD2A GUCY1A2 IRX4 MACC1 MAL2 MBNL3 MXD1 MYL11 MYO7A NKD2 PAGE4 PAPOLA PIM1 RARRES1 SERPINA5 ST14 TCEA3 TDO2 TMC5 TP63 TRIM38 XAGE3 XYLT1 ZNF878

Column: pnas.1816150116.sd01.xlsx-CTL-WGCNA-CTL7
Genes (68): ABCC4 ABHD6 ADAM22 ADAMTS19 ADTRP AKR1C1 APCDD1 B3GNT7 B4GALT6 BCAT2 C3orf80 CACNG6 CRH DDC DMD DNMT3L E2F5 EML5 EPHB1 FABP5 FAM234B FEZ1 GBA3 GLUD2 GSTM5 HAS1 HAS3 HAVCR1 IFNB1 INSM1 KBTBD8 KLF15 KRT37 LAPTM4B LGI2 MEGF10 MSR1 MYH6 NEFM NEUROG1 NPBWR1 OAS1 OLFM4 PEG10 PI15 PLA2G2A PLAAT5 POU5F1B PRKG1 RPS17 SCML4 SERPINA5 SERTM1 SFMBT2 SLC28A3 SLC7A3 SNX25 SPARCL1 SPTSSB SRY SSTR1 ST6GALNAC5 STK17B SVIP TMEM163 TSPAN7 TUBB4A ZNF878

Column: pnas.1816150116.sd01.xlsx-CTL-WGCNA-CTL8
Genes (56): AADACL3 ACADL ACE2 AEN ALS2CL ANK1 BBC3 CDKN1A CIMAP3 CLCA2 CMBL COL17A1 CROT CYGB EDA2R EFEMP1 EPHA2 EPS8L2 FAS FDXR GCM2 GPR39 GPR87 HSPA4L HTRA4 INPP5D ITGA6 ITIH5 LAMC2 LIF MBOAT1 MDM2 MGMT MT4 OVCH2 PARM1 PHLDA3 PLK3 PTCHD4 PTGDS RPS27L RRM2B S100A7 S100A9 SESN1 SLC38A11 SP140L SPATA18 SYTL1 TMEM40 TNFRSF10A TNFRSF10B TNFRSF10C TP53 TRIM22 ZMAT3

Column: pnas.1816150116.sd01.xlsx-CTL-WGCNA-CTL9
Genes (696): AADAC ABCB6 ABCD1 ABCG1 ABHD11 ABHD5 ABLIM2 ABTB1 ABTB2 ACAN ACE2 ACER2 ACKR2 ACP4 ACSL4 ACVRL1 ADAM12 ADAM15 ADAM8 ADAMTS1 ADAMTS3 ADCK2 ADCY5 ADGRF4 ADM ADM2 AEN AFF1 AGXT2 AIFM2 AKR1B1 AKR1B15 ALAS1 ALPL AMMECR1 AMPD3 ANGPT4 ANKFN1 ANO1 ANXA1 ANXA5 AOPEP APOA2 APOBEC2 APOBR AQP11 AQP3 ARHGAP17 ARHGAP18 ARHGAP20 ARHGAP42 ARL4A ASNS ASS1 ATF3 ATG9B ATOSA ATP10D ATP13A3 ATP1B1 ATP1B3 ATP2A3 ATP2B3 ATP2B4 ATP6V0A4 ATP6V1C2 ATXN2 AVPI1 B4GALNT3 BAIAP2 BCL2 BCORL1 BGN BHLHA15 BIN2 BLNK BOP1 BPGM BRAF BTG1 BTK C10orf95 C1QTNF1 C1orf115 C2CD2 C2CD4D C2orf72 C9 CACNA2D3 CALHM2 CAPN6 CARD16 CARS1 CASP4 CASZ1 CATSPERB CATSPERZ CBFA2T3 CBLB CBLN1 CCDC68 CCDC86 CCIN CCL5 CCNDBP1 CCNE1 CD200 CD274 CD55 CDH5 CDK7 CDKL5 CDKN1C CEBPA CEBPB CEP68 CEP85 CGA CGB5 CGB7 CGB8 CGREF1 CHAC1 CHST2 CKB CKMT1A CKMT1B CLCA2 CLDN1 CLDN16 CLEC1A CLEC7A CLIP4 CLMB CLN3 CMPK2 CNNM2 CNRIP1 COBLL1 CPEB4 CPLX4 CPM CRAT CREB5 CRIP1 CRIP2 CRYBA1 CRYBG2 CSF2RB CSGALNACT1 CST1 CTSH CTSL CYP11A1 CYP19A1 CYP2C18 CYRIA CYTH3 CYYR1 DAB2 DACT2 DCAF12 DENND2D DEPDC1B DEPP1 DHRS9 DIO3 DLX3 DLX4 DNAJB9 DOCK8 DPEP2 DPP4 DRC10 DUSP5 DUSP8 DUSP9 DYSF E2F8 ECM1 EDEM1 EEIG1 EEPD1 EFHD1 EFR3B EGFL7 EHD1 EIF2B2 ELF3 ELFN2 ELMO1 ENDOU ENG ENGASE EPHB4 EPPK1 EPS8L1 EPS8L2 ERN1 ESAM ESRRA ESRRG ETV4 ETV5 EXO1 EXTL1 FADS3 FAM131A FAM135A FAM151B FAM222A FAM3B FAM43A FANCA FANCE FAR2 FBLN5 FBRS FDX1 FER1L5 FGF12 FGF18 FGFBP2 FGFR4 FGFRL1 FHDC1 FIBCD1 FICD FLVCR2 FMNL2 FNBP1 FOSB FOSL1 FOXA1 FOXI3 FOXN2 FOXO6 FRMPD1 FURIN FXYD3 GAB2 GABRE GABRR2 GADD45B GADD45G GAL GALNT2 GATA2 GCM1 GDF15 GDPD5 GFPT2 GJB7 GLA GLTP GMPPB GNE GNG11 GNG12 GNGT1 GNGT2 GPR141 GPR157 GPR160 GPR32 GPR78 GRAMD2B GREM2 GRHL3 GSE1 GSTA3 H1-2 H2AC25 H2BC17 H2BC21 H2BC26 HAPSTR1 HDAC5 HERPUD1 HES1 HES2 HEXIM1 HKDC1 HLF HMGCS2 HMOX1 HOPX HPCAL1 HR HRH1 HSD11B2 HSD17B1 HSD3B1 HSPA4L HSPB1 HSPB8 HSPBAP1 HTR1D HTRA4 IDH3A IER2 IFRD1 IGSF5 IL1RAP IL20RB IL27 IL7R INHA INSL4 IQGAP2 IQSEC1 ISLR ISM2 ITGA1 ITPR1 JUND KAT2B KAZN KCNA7 KCNF1 KCNG1 KCNN4 KHK KIAA0040 KIF17 KIF21A KLB KLRG2 KMO KMT2C KRT18 KRT23 KRT80 KRTAP1-5 KYNU LAD1 LBP LGALS13 LGALS16 LGR4 LHB LMO2 LONRF2 LPAR3 LRP8 LURAP1L LVRN LY6D LYPD3 LYPD5 MAFA MAFF MAFK MAGI1 MAN1A2 MAN1C1 MAOA MAPK15 MAST4 MDM2 MED13 MFSD1 MFSD12 MGAT1 MGAT4A MGLL MICAL1 MICALL2 MIDN MKNK2 MMP12 MMP15 MMP19 MOCOS MORC4 MPP1 MREG MSX2 MT1G MTM1 MTMR4 MTNR1B MTSS1 MTUS1 MUC15 MUCL1 MVP MYCN MYF6 MYO10 NATD1 NCEH1 NCF4 NCMAP NCOA3 NEB NECTIN3 NEURL1 NFE2L3 NFKBIA NIBAN2 NMRK2 NOS2 NOS3 NOSTRIN NOTCH1 NR2F6 NR4A1 NR4A3 NRBF2 NSF NSG2 NTF4 NTN1 NUCB2 NUPR1 NUS1 OAF OPHN1 OPN3 OPTC OR2B6 OSMR OTUB2 OVOL1 PAEP PAK3 PALM3 PAQR9 PARM1 PAXX PCDH1 PCP4L1 PCTP PDIA3 PFKFB2 PGAP6 PGC PGCKA1 PGF PGPEP1 PHLDA2 PHLPP1 PHOSPHO1 PHYHIP PHYHIPL PID1 PIK3C2B PIM3 PIR PITPNM2 PKIB PLA2G2F PLB1 PLCD3 PLCL2 PLCXD2 PLEC PLEKHA6 PLEKHF1 PLEKHO2 PLPP3 PLXNA1 PMAIP1 POF1B POU2F3 PPARD PPM1B PPM1D PPM1N PPP1R14C PPY PREX1 PRKAG2 PRKCZ PROB1 PROM2 PRR5 PRR9 PSAT1 PSCA PTGER3 PTPN21 PTPRB PTPRE PUS1 PWWP2B QSOX1 RAB11FIP5 RAB3IL1 RAI14 RAP1B RAP1GAP RASA1 RASGEF1C RASSF3 RBBP7 RBM24 RCL1 REEP1 RELL1 RELT RETREG1 RHOBTB1 RHOV RHPN1 RILP RILPL2 RIN3 RIPOR2 RIT2 RLBP1 RLN2 RNF128 RPS6KA1 RPS6KA5 RRBP1 RSAD2 RXYLT1 RYBP S100P SACK1F SACK1G SAT1 SBSN SDC1 SDK2 SEC11C SELENOT SEMA3G SEMA7A SERPINB13 SERPINB2 SERPINE1 SESTD1 SGK1 SGPP2 SH2B2 SH2D5 SH3GL2 SH3GLB2 SH3TC1 SH3TC2 SIAH1 SIN3B SLC13A4 SLC15A3 SLC19A1 SLC1A2 SLC1A4 SLC20A1 SLC22A11 SLC22A31 SLC25A25 SLC25A35 SLC27A2 SLC2A12 SLC30A2 SLC30A3 SLC38A3 SLC38A6 SLC38A9 SLC39A8 SLC3A2 SLC40A1 SLC41A2 SLC43A2 SLC49A3 SLC49A4 SLC4A11 SLC52A3 SLC5A10 SLC68A1 SLC6A8 SLC7A5 SLC7A8 SLC9A1 SLC9A2 SLPI SMAD7 SMG8 SMIM43 SMPDL3B SNTB1 SNX27 SORBS1 SPAG9 SPATA13 SPDEF SPDYA SPDYC SPIRE2 SPRY4 SPTLC3 SQLE SQSTM1 SRXN1 ST3GAL4 ST8SIA4 STARD10 STK32B STK40 STRA6 STRIP2 STX11 SULT2A1 SUSD2 SWAP70 SYDE1 SYNJ1 SYT17 TACC2 TAF13 TBPL1 TBX20 TBX3 TCL1B TCP11L2 TENT5A TEX30 TFAP2C TFCP2L1 TFEB TFPI TFRC TGFB1 TGFBR2 TGFBR3 THEM5 THSD7A TIGD2 TIGD3 TIMP4 TIPARP TLCD1 TLE2 TLE3 TLE5 TLE6 TMEM37 TMEM40 TMEM52 TMEM74B TMOD1 TMPRSS2 TNFAIP2 TNFRSF1B TNS3 TNS4 TOP1 TRABD2A TREM1 TREML2 TRIB1 TRIB3 TRIM63 TRIM9 TRPV2 TTC39A TTC7B TUBB3 TUT7 TWIST2 TXNRD1 TYRO3 UAP1 UBALD2 UNC13D USP43 VAV3 VGLL1 VGLL3 VSIR WDR64 WNK2 WNT3A WNT7A WNT7B WWC1 XKRX YY1AP1 ZBTB38 ZBTB7C ZC2HC1C ZDHHC14 ZFHX3 ZNF114 ZNF165 ZNF385A ZNF440 ZNF488 ZNF703 ZNF750 ZNF823 ZNF845 ZSCAN4

Column: pnas.1816150116.sd01.xlsx-CTL-WGCNA-CTL10
Genes (383): A4GALT ABCA12 ABCB6 ABCD1 ABHD11 ABHD5 ABTB2 ACER2 ACKR2 ACP5 ACSS1 ADAM15 ADAP2 ADGRL3 ADM ADM2 AIRE ALAS1 ANGPT4 ANKFN1 APELA APOA2 AQP11 AQP3 ARFGEF3 ARHGAP18 ATP10D ATP13A3 ATP1B3 ATP6V1C2 ATXN2 AVPI1 B4GALNT3 BAIAP2 BEAN1 BHLHA15 BHLHE40 BHLHE41 BIN2 BRAF BTG1 C10orf95 C11orf96 C1orf115 C1orf116 C2orf72 CAPN6 CASZ1 CBLB CCNE1 CCR1 CCR7 CD274 CD55 CDK7 CDKL5 CDKN1C CEBPA CEBPB CHAC1 CHST2 CKB CLDN3 CLEC7A CLN3 COL21A1 CPM CRAT CRYBG2 CSF3R CSGALNACT1 CST1 CTSH CTSL CX3CL1 CYP19A1 CYP24A1 CYRIA DAB2 DCAF12 DDIT3 DDIT4L DEPP1 DLX3 DLX4 DLX5 DNAJB9 DOCK8 DPF3 DPP4 DRC10 DUSP5 DUSP9 EDARADD EDEM1 EEIG1 EEPD1 EFHD2 EHD1 EIF2B2 ELF3 ELMO1 EPPK1 ERN1 ESRRA ESRRG FAM131A FBLN5 FBRS FFAR4 FGF18 FGFR4 FHDC1 FLVCR2 FMNL2 FOLR1 FOSB FOXI3 FOXN2 FOXO6 FRMPD1 FSD1 FXYD3 FYB1 GAB2 GABRE GADD45G GAST GATA2 GCM1 GDF15 GJA5 GLDC GLTP GNE GPD1L GPR157 GPR32 GRAMD1C GRAMD2A GRAMD2B GRB7 GREM2 GRHL1 GRHL3 GSE1 H2BC26 H2BC9 HAP1 HDAC5 HERPUD1 HEXIM1 HMOX1 HOPX HPCAL1 HS3ST3B1 HSD17B1 HSPB1 HSPB8 HSPBAP1 HTR1D IDH3A IER2 IFRD1 IL36RN INSIG1 IQGAP2 IRX4 ITGB4 JUNB JUND KAT2B KAZN KCNN4 KLF10 KLF4 KLRG2 KMT2C KRT23 KRT80 LCP1 LGR4 LIPG LYN LYPD3 MAFF MAFK MAGI1 MAN1A2 MAOA MAST4 MBNL3 MED13 MFSD1 MGAT4A MGLL MIDN MITF MLLT1 MMP19 MPP1 MSX2 MUC15 MX2 MXD1 MYCN MYL11 MYO10 NATD1 NCOA3 NECTIN3 NEURL1 NFE2L3 NFKBIA NMNAT2 NOS2 NPB NRBF2 NUCB2 NUPR1 NUS1 OPTC OVOL1 PAGE4 PAK3 PALM3 PAPOLA PAXX PCP4L1 PDK4 PGC PGCKA1 PGF PHLDA2 PHLDB3 PHLPP1 PID1 PIM3 PITPNM2 PLA2G2F PLB1 PLCL2 PLEKHF1 PLEKHO2 PLIN2 PLPP3 PMEL POU2F3 PPARD PPM1B PPM1D PPM1N PPY PREX1 PRKCZ PROM2 PRR5 PRR9 PTPRE PWWP2B QSOX1 RAB11FIP5 RAB36 RADX RAP1B RASL11B RASSF3 RBBP7 REEP1 RELL1 RELT RGS2 RHOV RILPL2 RIN3 RIPOR2 RNF157 RPS6KA1 RPS6KA5 RYBP S100P SACK1G SBSN SDC1 SDK2 SELENOT SEMA7A SERPINB12 SERPINB2 SERPINB4 SESN2 SGK1 SH2B2 SIAH1 SLC13A4 SLC15A2 SLC18B1 SLC19A1 SLC22A11 SLC22A31 SLC25A18 SLC25A25 SLC27A2 SLC38A6 SLC38A9 SLC39A8 SLC3A2 SLC40A1 SLC43A2 SLC49A3 SLC52A3 SLC68A1 SLC6A8 SLC7A8 SLCO4A1 SMIM9 SMOX SNAI1 SNX27 SOCS1 SP6 SPAG9 SPATA13 SPDYA SPRR3 SPTLC3 SQSTM1 ST14 ST3GAL4 ST6GALNAC2 ST8SIA4 STARD10 STEAP3 STK40 SWAP70 SYNJ1 SYNPO TAF13 TAF4B TBX3 TCEA3 TENT5A TFAP2C TFCP2L1 TFEB TGFBR2 THSD7A TLE3 TLE5 TLR7 TMC5 TMPRSS2 TNFAIP2 TNFAIP3 TNFRSF1B TNS3 TPPP3 TRIB1 TRIB3 TRPV2 TTC39A TTC7B TUT7 TYRO3 UBALD2 UBXN10 VAV3 VEGFA VGLL1 VGLL3 VWA1 XYLT1 YY1AP1 ZBTB7C ZFHX3 ZNF114 ZNF385A ZNF440 ZNF488 ZNF703 ZNF750 ZNF823 ZNF845

Column: pnas.1816150116.sd01.xlsx-EOPE-WGCNA-EOPE1
Genes (638): ABCB6 ABCD1 ABCG1 ABHD5 ABI3 ABLIM2 ABTB2 ACER2 ACKR2 ACP4 ACSL1 ACSL4 ACSL5 ACVR1 ACVRL1 ADAM12 ADAM19 ADAMTS3 ADAMTSL1 ADCK2 ADCY5 ADGRF4 ADM ADM2 AFF1 AGXT2 AIFM2 AKR1B1 ALAS1 ALPL AMMECR1 AMPD3 ANGPT4 ANO1 ANXA1 ANXA5 AOPEP APOBEC2 APOBR AQP11 AQP3 ARHGAP18 ARHGAP20 ARHGAP42 ARHGEF28 ARL4A ASNS ASS1 ATAD3C ATF3 ATG9B ATOSA ATP10D ATP1B1 ATP1B3 ATP2A3 ATP2B3 ATP6V0A4 ATP6V1C2 ATXN2 AVPI1 B4GALNT3 BCL2 BGN BHLHA15 BIN2 BLNK BPGM BSND BTG1 BTK C10orf95 C11orf96 C1QA C1QTNF1 C1orf115 C2CD2 C2CD4D C2orf72 C9 CACNA2D3 CALHM2 CAMKK1 CAPN14 CAPN6 CAPN8 CARD16 CARS1 CASP1 CASP4 CASZ1 CATSPERB CBFA2T3 CBLB CCDC13 CCDC68 CCDC86 CCIN CCL5 CD200 CD274 CD55 CDH5 CDYL CEBPA CEBPB CEP68 CEP85 CGA CGB1 CGB5 CGB7 CGB8 CGREF1 CHAC1 CHST2 CKB CKMT1A CKMT1B CLDN1 CLDN16 CLEC7A CLIP4 CLMB CMPK2 CNNM2 COBLL1 COL21A1 CORIN CPEB4 CPLX4 CPM CRAT CREB5 CRIP1 CRIP2 CRYBA1 CRYBG2 CSF2RB CSF3R CSGALNACT1 CST2 CTSH CTSL CYP11A1 CYP19A1 CYP2C18 CYP2C19 CYP2C9 CYRIA CYTH3 CYYR1 DAB2 DACT2 DENND2D DEPDC1B DEPP1 DHRS2 DHRS9 DHX32 DIO3 DLX3 DLX4 DLX5 DNAJB9 DOC2B DPEP2 DUOX1 DUOX2 DUSP5 DUSP8 DUSP9 DYSF ECM1 EEIG1 EEPD1 EFHD1 EFR3B EGFL7 EHD1 EHD3 EIF2B2 ELMO1 ENDOU ENG EPHB4 EPPK1 EPS8L1 EPS8L2 ERN1 ESAM ESRRG ETV4 ETV5 EXTL1 FADS3 FAM131A FAM135A FAM222A FAM3B FAM43A FANCA FANCE FAR2 FBRS FBXO32 FDX1 FER1L5 FGF12 FGF18 FGFR4 FHDC1 FIBCD1 FICD FLVCR2 FMNL2 FNBP1 FNDC3A FOLR1 FOSB FOSL1 FOXA1 FOXI3 FOXN2 FOXO6 FURIN FXYD3 FYB1 GADD45G GAN GATA2 GBGT1 GCM1 GCM2 GDA GDF15 GDPD5 GFPT2 GJB7 GLA GLDN GLTP GNE GNG11 GNG12 GNGT1 GNGT2 GOLT1A GPNMB GPR157 GPR158 GPR160 GPR32 GPT2 GRAMD2B GRB7 GRHL3 GSTA3 GSTA4 H1-2 H2AC25 H2BC12 H2BC17 H2BC21 H2BC26 HAPSTR1 HDAC5 HERPUD1 HES1 HES2 HEXIM1 HLF HLX HMGCS2 HMOX1 HOPX HPCAL1 HR HRH1 HSD11B2 HSD17B1 HSD3B1 HSPA5 HSPB1 HSPB8 HSPBAP1 HTR1D IER2 IFNGR1 IFRD1 IGSF5 IL1RAP IL20RB IL27 IL7R INHA INSL4 INTS2 ISLR ISM2 ITGA5 ITGB3 ITPR1 KCNA7 KCNE5 KCNG1 KCNN4 KHK KIAA0040 KIF17 KLB KMO KRT18 KRT23 KRT80 KYNU LAD1 LARP1B LBP LGALS13 LGALS16 LHB LMO2 LONRF2 LPAR3 LRIG3 LRP8 LRRC15 LVRN LY96 MAFA MAFF MAFK MAGI1 MAN1A2 MAN1C1 MAOA MAP1LC3B2 MAP7 MAST4 MB MED13 MFSD12 MFSD6 MGAT4A MICAL1 MICALL2 MIDN MKNK2 MMP15 MMP19 MOCOS MORC4 MPP1 MREG MTM1 MTMR4 MTNR1B MTSS1 MTUS1 MUC15 MUCL1 MVP MYCN MYF6 NAT2 NCEH1 NCF4 NCOA3 NCR3LG1 NEB NECTIN3 NEK1 NEURL1 NFE2L3 NIBAN2 NMRK2 NOS2 NOS3 NOSTRIN NR2F6 NR4A1 NR4A3 NRBF2 NSG2 NTF4 NTN1 NUCB2 NUPR1 NUS1 OAF OPHN1 OPN3 OPTC OR2B6 OSMR OTUB2 OVOL1 PAEP PAK3 PALM3 PAQR9 PCDH1 PCSK6 PDIA3 PDK4 PDZD2 PGAP6 PGC PGF PGPEP1 PHLDA2 PHOSPHO1 PHYHIP PHYHIPL PIK3C2B PIM3 PIP5K1C PITPNM2 PKIB PLB1 PLCD3 PLCL2 PLCXD2 PLEKHA6 PLEKHF1 PLPP3 PLXNA1 PMAIP1 POU2AF3 POU2F3 PPARD PPIF PPM1B PPM1D PPM1N PPP1R14C PREX1 PRKAG2 PRKCZ PRLR PROB1 PROSER1 PSAT1 PSCA PTDSS1 PTGER3 PTPN21 PTPN22 PTPRB PTRH2 PWWP2B QSOX1 RAB11FIP5 RAB3IL1 RAI14 RANGRF RAP1B RAP1GAP RASA1 RBBP7 RBM24 RBP3 RCL1 RELL1 RELT RETREG1 RHOBTB1 RHOV RHPN1 RICTOR RILP RIPOR2 RIT2 RLBP1 RNF128 RNF149 RPS6KA5 RRBP1 RS1 RSAD2 RYBP S100P SACK1F SACK1G SAT1 SBSN SCARA5 SDC1 SEC11C SEMA3G SEMA7A SERPINE1 SESTD1 SGK1 SGPP2 SH2B2 SH2D5 SH3GL2 SH3TC1 SH3TC2 SHANK2 SIAH1 SIK3 SIN3B SLC13A4 SLC15A3 SLC19A1 SLC1A2 SLC1A4 SLC20A1 SLC22A11 SLC25A25 SLC25A35 SLC26A2 SLC27A2 SLC2A12 SLC30A2 SLC30A3 SLC38A11 SLC38A3 SLC38A6 SLC3A2 SLC41A2 SLC43A2 SLC49A4 SLC4A11 SLC52A3 SLC5A10 SLC68A1 SLC6A9 SLC7A11 SLC7A8 SLC9A1 SLC9A2 SMAD7 SMG8 SMIM43 SMIM9 SNX27 SORBS1 SP140L SPATA13 SPDEF SPDYA SPDYC SPIRE2 SPRY4 SPTA1 SPTLC3 SQLE SQSTM1 SREBF1 SRXN1 ST3GAL4 ST8SIA4 STARD10 STEAP4 STK40 STRA6 STRIP2 STX11 SUSD2 SUSD6 SYNJ1 TACC2 TAF4B TARS1 TBPL1 TBR1 TBX1 TBX20 TBX3 TCL1B TCP11L2 TENT5A TEX30 TFAP2C TFCP2L1 TFEB TFPI TFPI2 TFRC TGFBR2 TGFBR3 THEM5 THSD7A TIGD2 TIGD3 TIMP4 TIPARP TLE2 TLE5 TLE6 TMEM37 TMEM40 TMEM59L TMEM74B TMPRSS2 TNFRSF1B TNS4 TOP1 TRABD2A TREM1 TREML2 TRIB1 TRIB3 TRIM9 TRPV2 TSACC TTC39A TTC7B TUBA4A TUBB3 TWIST2 TXNRD1 TYRO3 UAP1 UBALD2 ULK1 UNC13D UNC93A USP43 VAV3 VGLL3 VSIR WDR64 WNK2 WNT3A WNT7A WWC1 XBP1 ZBTB7C ZNF114 ZNF488 ZNF750 ZNF845 ZSCAN4

Column: pnas.1816150116.sd01.xlsx-EOPE-WGCNA-EOPE2
Genes (1311): AAMDC ABCA4 ABCB4 ABCB7 ABCD4 ABI2 ABRAXAS1 ACBD7 ACVR1B ACVR2A ACVR2B ADAM28 ADAMTS10 ADAMTS18 ADAMTS2 ADARB1 ADD3 ADGRB2 ADORA2B ADRA1B AFAP1 AFAP1L2 AGO4 AGRN AGTRAP AHDC1 AHNAK AIM2 ALAD ALCAM ALDOC ALG10 ALG10B ALKBH2 ALX1 AMER1 AMN1 AMY2B ANK3 ANKRD18A ANKRD36 ANKRD50 ANKRD6 ANKRD63 ANKS1A ANKS6 ANOS1 ANTXR1 AP1M2 AP1S2 APAF1 APBB1 APOBEC3C APOBEC3F APOBEC3G APOLD1 ARHGAP11B ARHGAP29 ARHGAP31 ARHGAP33 ARHGAP35 ARHGDIB ARHGEF19 ARHGEF25 ARHGEF39 ARHGEF9 ARL15 ARL3 ARMCX2 ARMCX4 ARMH1 ARMH4 ARPIN ARRDC4 ARSA ARSG ARSI ARSK ASB1 ASPM ASXL1 ATF2 ATF7IP2 ATP5MC2 ATXN1 AURKB AUTS2 AXL B3GALT5 B3GNT9 B4GALNT4 BACE1 BAHCC1 BAMBI BBS1 BBS10 BBS4 BBS5 BBS7 BCAS4 BCKDHB BCL9 BDH2 BEND5 BEND7 BICD1 BIK BIRC5 BMERB1 BMF BMPR1A BNC1 BNC2 BOC BPHL BRINP1 BRSK1 BST1 BUB1 BUB1B C12orf60 C14orf132 C14orf93 C17orf100 C18orf54 C1QTNF3 C1RL C1orf54 C20orf96 C21orf140 C2orf81 C4orf46 C5orf46 C8orf33 CA11 CA14 CA3 CA5B CACHD1 CACNA1C CACNB3 CACNG4 CADM1 CADM4 CALM2 CAMK1G CAMK2A CAPG CAPN2 CAPN5 CAPS CASR CAV1 CBFA2T2 CBR4 CBX5 CCBE1 CCDC102A CCDC112 CCDC14 CCDC191 CCDC3 CCDC8 CCDC92 CCNA2 CCNB1IP1 CCND2 CCNG1 CCNG2 CCNY CCT6B CD24 CD74 CD9 CDC25C CDCA8 CDH10 CDH3 CDH8 CDIN1 CDK1 CDK14 CDKN1B CDKN2C CDKN3 CDON CELSR1 CENPA CENPF CENPH CEP164 CEP170 CEP250 CEP290 CEP44 CEP89 CERK CERS6 CFAP126 CFAP20DC CFAP300 CGN CGNL1 CHD6 CHN1 CHN2 CHST14 CHST15 CIRBP CIT CKAP2 CKAP2L CKLF CKMT2 CLCN5 CLDN10 CLEC2D CLHC1 CLIP3 CLK4 CLSTN3 CLYBL CMTM7 CNDP2 CNKSR3 CNN3 CNTLN CNTN1 CNTN5 CNTNAP4 CNTRL CNTROB COL11A1 COL12A1 COL16A1 COL18A1 COL1A1 COL1A2 COL23A1 COL5A1 COL5A2 COL6A3 COMMD3 COPG2 COQ8B CPE CPT1C CRB2 CREB3L4 CRELD1 CRLS1 CRMP1 CRTAP CSPG4 CSRNP3 CTDSP2 CTDSPL CTF1 CTHRC1 CTNNA3 CTNNBIP1 CTNND2 CTPS2 CTTNBP2 CUL7 CUX2 CXADR CXXC4 CYP27C1 CYP2R1 DACT1 DACT3 DCAF7 DCBLD2 DCK DCTN3 DELE1 DEMA1 DENND11 DENND5B DEPDC7 DGKE DHFR2 DIPK1B DISP1 DLC1 DLG4 DLGAP5 DLK1 DLK2 DLX2 DMC1 DMKN DMPK DNAAF9 DNAJC4 DNALI1 DNM1 DNMBP DOCK3 DOK4 DPH5 DPYSL3 DRC11 DSP DTNB DTX3 DUSP15 DUSP22 DUSP23 DYNC2I1 DYNC2LI1 DYNLT2B DZIP3 E2F5 ECI2 EDIL3 EDNRA EFEMP2 EFHC1 EFNA1 EFNA5 EFNB1 EFNB2 EFNB3 EGLN1 EIF5A2 ELMOD1 ELOVL6 EMILIN2 EMP2 EMP3 ENOX1 ENPEP ENTPD4 EPB41L2 EPHA3 EPHB2 EPHB6 EPM2AIP1 EPSTI1 ERBB4 ERGIC1 ERMAP ERRFI1 ESD ETAA1 EYA1 F2R F2RL1 FAH FAHD2B FAM110B FAM111A FAM114A1 FAM131B FAM171A1 FAM227B FAM228B FANCF FARP1 FAT2 FAXDC2 FBLN7 FBN3 FBXO17 FBXO2 FBXO44 FBXO5 FERMT1 FGD1 FGFR2 FGGY FHOD3 FKBP1B FKBP7 FKTN FLNC FLRT2 FLRT3 FLVCR1 FLYWCH2 FN1 FNDC4 FNDC5 FOXJ2 FOXK1 FOXM1 FOXO1 FRAS1 FREM1 FREM2 FUZ FXYD6 FZD1 FZD2 FZD3 FZD4 FZD6 FZD8 GABRA2 GABRP GALNT7 GANC GAPDH GAPDHS GARNL3 GAS1 GAS7 GCA GCNT2 GFRA1 GJC1 GKAP1 GLB1 GNB3 GNG2 GOLGA8A GOLGA8B GOLIM4 GPC3 GPC5 GPC6 GPR143 GPR162 GPR173 GPRC5B GPX8 GRK5 GRPR GSDMB GSN GSTM4 GSTZ1 GTSE1 GUCA1A GUCY1A1 GUCY1B1 GYG1 HAAO HABP4 HAND1 HAPLN1 HAS2 HAUS4 HCN4 HDAC6 HDAC7 HEBP1 HENMT1 HEPH HERC6 HFM1 HHAT HIPK2 HJURP HLTF HMCN1 HMGA2 HMGB2 HMGCL HNMT HNRNPA1L2 HNRNPLL HOMER2 HOMER3 HOOK1 HOXA1 HOXB2 HOXB3 HOXB4 HPF1 HPS3 HSD17B14 HSPG2 HTR1E ID1 IFI27L2 IFNAR2 IFNGR2 IFT172 IFT22 IFT46 IFT52 IFT80 IFT81 IGDCC3 IGFBP2 IGFBP3 IGFBP5 IGFBP7 IGFBPL1 IKZF1 IKZF2 IL18BP IL23A IL6ST IMMP2L INAFM2 INHBA INTS6L INTU IQCK IQGAP3 IRF9 ISCA2 ISL1 ITGA9 ITGAV ITGB5 ITGB6 ITM2C IVD JPH1 JRKL JUN KANK2 KANK4 KATNAL1 KATNAL2 KAZALD1 KCNH8 KCNK5 KCNMA1 KCNQ5 KCNT2 KCTD11 KCTD15 KCTD7 KDM4B KHDRBS2 KIAA1143 KIAA1958 KIF11 KIF13B KIF15 KIF18A KIF18B KIF20A KIF26B KIF2C KIF4A KIFAP3 KLF11 KLF12 KLF9 KLHDC1 KLHDC9 KLHL13 KLHL31 KLHL9 KLK6 KMT5C KRABD2 KRT19 LAYN LBH LDB2 LDHA LDOC1 LETMD1 LHFPL6 LIMCH1 LIN28A LIN7B LINGO1 LIPE LIPI LIPT2 LMBR1L LMNTD2 LMOD1 LMOD2 LNP1 LOXL2 LPAR1 LPCAT2 LPGAT1 LPP LRATD2 LRCH2 LRFN5 LRP11 LRP6 LRRC23 LRRC3 LRRC63 LRRN1 LRRN4 LTBP4 LY6K LYPD6 LYPD6B LYRM9 LZTFL1 MACIR MACROH2A2 MAD2L2 MAFB MAGED2 MAGEF1 MAGEH1 MAGI3 MAN1A1 MANBA MANEA MAP3K14 MAP3K15 MAP3K6 MAPRE2 MARCKSL1 MARK1 MASP2 MATCAP1 MBOAT2 MCHR1 MDK MECP2 MED13L MEGF6 MEGF8 MEIS1 MEIS2 MEIS3 MERTK MET METTL24 MEX3A MFAP3L MFGE8 MFHAS1 MGAT2 MICAL3 MIMS2 MINAR1 MKI67 MMP11 MMP2 MND1 MPC2 MPDZ MPI MPPE1 MSI1 MSN MTCL1 MTCL2 MTMR11 MTR MTURN MTUS2 MXRA5 MXRA7 MYCT1 MYEF2 MYL3 MYL7 MYLK3 MYO15B MYO1B MYOZ1 MYRF MZT2A MZT2B N4BP2L1 NAB1 NAT14 NBEA NCALD NDE1 NDNF NDST1 NDST3 NEIL2 NEIL3 NEK2 NEK6 NEO1 NFATC4 NHSL3 NID2 NINL NIPA1 NIPSNAP1 NIPSNAP2 NIPSNAP3B NKX2-3 NLGN2 NMB NNT NOG NOL3 NOL4 NOL4L NOTCH2 NPHP3 NPNT NR3C1 NREP NSD2 NSUN7 NTAQ1 NTPCR NTRK2 NUCKS1 NUDT11 NUDT12 NUDT2 NUF2 NUP62CL NXN NXPH2 NYNRIN OAZ2 OBSCN OCRL OLFM2 OR2W3 ORAI3 ORC6 OSBPL5 OVOL2 P2RY2 P2RY6 P3H2 P3H3 P4HA1 PABPC4L PABPC5 PADI2 PALLD PALM PAN2 PAPPA2 PAQR8 PARP16 PARP8 PATZ1 PBK PBX1 PBX3 PCBP4 PCDH17 PCDH9 PCDHA2 PCDHA3 PCDHB13 PCDHB14 PCDHGB6 PCDHGB7 PCED1A PCLO PCSK1N PCYOX1L PDE3A PDE3B PDE5A PDE6B PDE7A PDE9A PDGFC PDGFRB PDGFRL PDK1 PDLIM1 PDLIM4 PDZD7 PDZRN3 PEAR1 PER3 PFKM PGAP1 PHACTR1 PHF19 PHF21A PHLDA1 PIEZO2 PIF1 PIK3IP1 PIM2 PIP4K2B PJA1 PJVK PKD2 PKDCC PKP4 PLAG1 PLCD1 PLCG1 PLD1 PLEKHA4 PLEKHA5 PLEKHG5 PLK1 PLPPR3 PLSCR5 PMFBP1 PMP22 PNPLA4 POFUT2 POGLUT3 POLR3GL PPP1R26 PPP1R3B PPP1R3F PRAG1 PRDM5 PRICKLE2 PRKAB2 PRKD1 PRKX PROCA1 PROX1 PRPSAP1 PRR15 PRR5L PRRG4 PRSS16 PRSS22 PRTFDC1 PRTG PRX PRXL2A PSD3 PSRC1 PSTPIP2 PTAR1 PTBP2 PTGFRN PTGIS PTGR2 PTGR3 PTH1R PTK7 PTMS PTN PTPN13 PTTG1 PVRIG PWWP2A PYGO1 PYROXD2 QSER1 RAB13 RAB32 RAB37 RAB39B RAB40B RAI1 RALGPS2 RALYL RANBP17 RARG RASGEF1B RASGRF1 RASGRF2 RASL10B RASL12 RAVER2 RB1 RBFOX2 RBM12B RBM41 RBM43 RBMS3 RBMX RBP5 RBPMS RCBTB1 RCBTB2 RCN3 RCOR2 RCSD1 RESF1 RGL4 RGS14 RGS16 RGS4 RIMS2 RIMS4 RIPOR1 RND1 RNF122 RNF145 RNF180 ROR1 ROR2 RRAGB RRAS RSF1 RTKN RTL6 RTL8B RUBCNL RUNX1T1 RWDD3 RYR2 S100A10 S100A13 S100A16 S100PBP SALL2 SALL3 SAMD14 SAP30 SAP30L SAT2 SATB1 SAYSD1 SBK2 SC5D SCAI SCG3 SCRG1 SCRN1 SCUBE3 SDHAF4 SDSL SELENOV SEMA3A SEMA3C SEMA4B SEMA5A SEMA5B SEMA6D SENP7 SERINC4 SERINC5 SERPING1 SESN3 SETBP1 SETDB2 SEZ6L2 SFR1 SFRP1 SFXN3 SGCE SHANK3 SHISA2 SIK2 SIMC1 SIX4 SLC12A2 SLC15A1 SLC16A2 SLC16A9 SLC22A5 SLC24A1 SLC24A5 SLC25A12 SLC25A23 SLC27A1 SLC2A13 SLC2A8 SLC30A10 SLC35F2 SLC36A1 SLC36A4 SLC37A4 SLC39A13 SLC44A3 SLC4A8 SLC9D1 SLFN13 SLIT2 SLIT3 SLN SMAD1 SMAD3 SMAD5 SMARCA1 SMIM11 SMO SMPX SMTNL2 SNAPC1 SNN SNRNP48 SNRPN SNX7 SORL1 SOWAHA SOWAHC SOX11 SOX12 SOX4 SOX5 SOX7 SOX9 SP4 SPA17 SPAG16 SPARC SPATA20 SPATA6 SPATA7 SPATS2L SPC24 SPIN2A SPIN4 SPINDOC SPMIP5 SPOPL SPRY1 SPSB4 SPTBN1 SPTBN2 SPTLC2 SRD5A1 SRI SRR SRSF12 SSBP2 SSBP3 SSC4D ST6GALNAC6 STAG3 STAP2 STC2 STK26 STK32A STMN1 STOM STON1 STOX2 STRADB STX19 STX2 STXBP6 SULF2 SULT1C4 SUPT3H SV2A SVIL SYNDIG1 SYT10 TAC3 TAF9B TANC2 TAS2R10 TAS2R4 TBC1D19 TBC1D32 TBCA TCEA2 TCEAL3 TCF4 TCF7L1 TCIM TCN2 TCP11L1 TEAD2 TEF TENM4 TESMIN TET1 TEX2 TFAP2B TGFBI TGFBR1 TGIF2 THAP10 THBS3 THNSL2 THRA TIA1 TKFC TLCD4 TLE4 TLN2 TMCC3 TMEFF1 TMEM100 TMEM106C TMEM123 TMEM132E TMEM141 TMEM143 TMEM14A TMEM168 TMEM178A TMEM200A TMEM200B TMEM237 TMEM240 TMEM254 TMEM256 TMEM42 TMEM45A TMEM47 TMEM51 TMEM65 TMEM67 TMEM8B TMEM9 TMEM92 TMEM97 TMEM98 TMLHE TMOD2 TMPPE TMSB15B TMTC2 TMTC4 TNC TNFRSF19 TNFRSF25 TNFSF8 TNNT1 TOP2A TOR4A TOX TPM1 TRAF5 TRAIP TRANK1 TRAPPC6A TRIB2 TRIL TRIM2 TRIM45 TRIM62 TRIQK TRMT9B TRO TROAP TRPC1 TRPM4 TSHZ1 TSPAN15 TSPAN31 TTC12 TTC21B TTC33 TTLL1 TTLL7 TUB TUBB2A TUT4 UACA UBASH3B UBE2C UBL3 UGCG UGT3A2 ULK2 UNC5B UNC5C USP12 USP28 USP51 UTRN VAMP1 VANGL2 VASN VILL VIM VIT VMAC VSIG10L VTCN1 WASF1 WBP1 WDR35 WDR54 WDR86 WFIKKN1 WIPF1 WIPF3 WNT6 WWC3 XTBD1 XXYLT1 YAP1 YEATS2 YPEL3 ZBED8 ZBTB26 ZBTB39 ZBTB44 ZBTB8A ZBTB8B ZC3H6 ZC4H2 ZDBF2 ZFP14 ZFP30 ZFP37 ZFP69 ZFP90 ZHX2 ZIC1 ZIK1 ZKSCAN7 ZKSCAN8 ZMAT1 ZMIZ1 ZMYM3 ZMYND11 ZNF10 ZNF100 ZNF117 ZNF12 ZNF124 ZNF135 ZNF136 ZNF138 ZNF154 ZNF16 ZNF160 ZNF175 ZNF181 ZNF182 ZNF185 ZNF189 ZNF197 ZNF214 ZNF221 ZNF226 ZNF248 ZNF25 ZNF253 ZNF260 ZNF266 ZNF273 ZNF280D ZNF286A ZNF287 ZNF30 ZNF302 ZNF318 ZNF32 ZNF334 ZNF33A ZNF33B ZNF343 ZNF354C ZNF358 ZNF382 ZNF391 ZNF395 ZNF397 ZNF418 ZNF429 ZNF43 ZNF430 ZNF433 ZNF441 ZNF445 ZNF449 ZNF462 ZNF467 ZNF48 ZNF496 ZNF501 ZNF503 ZNF506 ZNF512 ZNF514 ZNF516 ZNF519 ZNF521 ZNF550 ZNF555 ZNF559 ZNF568 ZNF569 ZNF573 ZNF577 ZNF579 ZNF585B ZNF594 ZNF595 ZNF599 ZNF606 ZNF607 ZNF608 ZNF614 ZNF615 ZNF618 ZNF625 ZNF627 ZNF629 ZNF641 ZNF660 ZNF665 ZNF678 ZNF682 ZNF699 ZNF708 ZNF709 ZNF711 ZNF714 ZNF730 ZNF737 ZNF763 ZNF772 ZNF775 ZNF776 ZNF780B ZNF785 ZNF827 ZNF844 ZNF846 ZNF85 ZSCAN2 ZSCAN23 ZSCAN26 ZSCAN30 ZSWIM6 ZXDA

Column: pnas.1816150116.sd01.xlsx-EOPE-WGCNA-EOPE3
Genes (262): ABLIM1 ACTA2 ACTC1 ADAM33 ADAMTS12 ADAMTS15 ADAMTS5 ADAMTS7 ADAMTS9 ADGRL4 AFF2 AKAP12 ANKRD1 ANO4 ANTXR1 APBA2 APLP1 ARSJ BMP2 C1orf198 C5 CACNA2D1 CADM3 CALHM5 CAVIN1 CAVIN3 CCDC80 CCDC88A CCL2 CCN1 CCN2 CCND1 CD248 CD44 CDC42EP2 CDH11 CDH13 CDH2 CDH6 CDIP1 CDK14 CHSY3 CLSTN2 CNN1 COL11A1 COL18A1 COL8A1 CPQ CRLS1 CRMP1 CSDC2 CSRP2 CTXN1 CYTL1 DACH1 DCHS1 DCLK2 DDAH1 DES DKK3 DPYSL5 DTNA DZIP1 EDN1 EHD2 EIF2AK4 ELAVL2 ELOVL2 EMP1 ENC1 EPDR1 ERICH5 ETS1 FAS FBLN2 FBXL7 FGF2 FHL1 FILIP1 FKBP5 FSHR GALNT10 GASK1B GATA4 GDAP1 GDF6 GLI2 GLIPR1 GLIPR2 GMPR GPR161 GPR176 GREM1 GYPC HACD1 HES4 HSPB7 ICAM1 ID3 IFFO1 IGFBP6 IKBIP IL32 IP6K3 ITGA11 ITGA8 JPH2 KANK2 KATNAL1 KIF1A KIF5C KIRREL1 KITLG KLHL4 L1CAM LIMD2 LIMS2 LIX1 LIX1L LOC728392 LOX LOXL1 LPAR1 LRRC32 LRRC49 LRRN3 LRRN4 LTBP2 MAB21L2 MAMDC2 MAP2 MAP3K7CL MAPK12 MARVELD1 MEF2C METRN MEX3B MGARP MGAT4C MRC2 MSN MSRB3 MSX1 MYBL2 MYH7 MYL4 MYL9 MYOZ2 NAALAD2 NAP1L3 NCS1 NDRG4 NEFL NES NEXN NHERF2 NIPAL4 NNMT NOTCH2 NOX4 NQO1 NR2F1 NUAK1 NXPE3 OLFML2A OLFML2B PAQR4 PARVB PCBP4 PCDH7 PFKFB3 PGAP4 PLA2G4C PLAGL1 PLAT PLCB4 PLEKHO1 PM20D2 PODXL POPDC1 POPDC2 POSTN PPP2R2B PRAF2 PRAG1 PRICKLE1 PRSS35 PRTFDC1 PTPRD PTPRN PXDN RASA3 RBP1 RCAN1 RCAN2 RFTN1 RGS5 RHOJ RTL5 SACS SAMD5 SBSPON SCARF2 SEMA3D SHROOM3 SLC18A3 SLC29A4 SLC2A6 SLC35G2 SMARCD3 SNN SNTA1 SPP1 SPRED1 SPX ST6GALNAC3 ST8SIA2 STK33 STMN3 STX18 SULF1 SUSD5 SYNM SYNPO2L SYT11 TAGLN TAGLN2 TBX18 TCEAL5 TCEAL7 TEK TGFB1I1 TGFB2 THBS1 TLR4 TMEM160 TMSB15A TNFRSF10D TNNI1 TNNT2 TNS1 TP53I3 TPM2 TRNP1 TRPC4 TSPAN11 TUBA1A TUBB2B TUBB6 TYMS UNC45B VASH1 VAT1L VCAN WASF3 WDR35 WNT5B XIRP1 ZEB1 ZEB2 ZNF804A ZNF853

Column: pnas.1816150116.sd01.xlsx-EOPE-WGCNA-EOPE4
Genes (144): ADAM33 ADAMTS9 AFF2 ANGPTL2 ANTXR1 AP1S2 APBA2 ARL10 BAHCC1 BDKRB2 BMP5 C14orf132 C5 CACNA1C CALHM5 CCDC88A CDH2 CDH6 CENPV CHN1 CHSY3 CLDN15 COL6A2 CRABP1 CRB2 CSRP2 CTNNA3 DACH1 DCHS1 DES DPYSL5 DZIP1 ELN EMILIN1 ENO3 FAM171A2 FGF2 FKBP5 FNDC5 FXYD6 FZD8 GABRA2 GABRG3 GAP43 GATA4 GLI2 GOLIM4 GPC2 GPR161 HAND2 HMCN1 HOXB5 HOXB6 HSPB7 ITGA8 KCNJ3 KCTD12 KDR KIF5C LARP6 LEF1 LIMD2 LIX1 LIX1L LMX1A LPAR1 LRP1B LRRC10B LRRC49 LRRC4B LRRN3 MAB21L2 MAP2 MEIS3 METRN MEX3B MGARP MMP11 MMRN1 MRC2 MSI1 MSX1 MYBL2 NAALAD2 NCAM1 NELL2 NME4 NR2F1 OLFML2B P2RX3 PCDHGC3 PDGFRA PGAP4 PLAGL1 PLAT PM20D2 POPDC1 POSTN PPP1R1A PPP1R3C PRSS35 PTPN13 PTPRD PURG RASL10B RBM20 RCBTB2 REEP2 RELN RGS4 RGS5 SAMD11 SLC29A4 SLC35F1 SLC35G2 SMARCD3 SMOC2 SOX6 SPTBN2 ST6GALNAC3 STX18 SULT1C4 SYT11 TAGLN3 TECRL TMEM119 TMEM237 TMEM88 TMEM98 TMSB15A TNNI1 TSC22D3 UNC45B UNC5D UTS2R VASH1 VIM WASF3 WNT5B ZCCHC24 ZEB1 ZEB2 ZIC2 ZNF853
